Gene lists read by software from the paper's tables and supplementary files (Rummagene). Names were converted to human gene symbols, whatever the organism studied; row order is not kept.

Genes (1124): A2ML1 AACS AADAC AADACL2 ABCA6 ABCA8 ABCA9 ABCD3 ABCG4 ABHD5 ABLIM1 ABLIM2 ABLIM3 ABO ABTB3 ACAA1 ACAD8 ACAP3 ACE2 ACER1 ACOX1 ACOX2 ACOX3 ACP3 ACP7 ACSM1 ACTA1 ACTN2 ADAD2 ADAMTSL3 ADAMTSL5 ADCY9 ADGRF1 ADGRG6 ADGRL2 ADH1B ADH7 ADSS1 AFDN AGFG2 AGR2 AGR3 AHCYL2 AHDC1 AHNAK AHNAK2 AIF1L AK7 AKAP9 AKR1A1 AKTIP ALAD ALDH1A3 ALDH3A1 ALDH3A2 ALDH3B1 ALDH3B2 ALDH6A1 ALDH9A1 ALOX12 ALOX12B ALOX15B ALS2CL AMFR AMOT AMOTL2 ANKRD31 ANKRD35 ANKRD37 ANKRD6 ANO10 ANO8 ANXA1 ANXA8L1 ANXA9 AQP5 AQP7 AR ARF6 ARFGAP2 ARG1 ARHGAP10 ARHGAP20 ARHGAP27 ARHGAP32 ARHGAP40 ARHGEF10L ARHGEF12 ARHGEF26 ARHGEF37 ARHGEF4 ARK2N ARL4A ARL4D ARL5A ARLN ARRDC3 ARSF ASAP3 ASCC2 ASPG ASPRV1 ASXL3 ATG9B ATL1 ATOSA ATP10B ATP13A4 ATP5F1A ATP6V0A4 ATP6V1C2 ATP6V1D AVPI1 AZGP1 B3GALT5 B3GNT6 B3GNT8 BAIAP2 BARX2 BBOX1 BBS2 BCAS1 BCL2L10 BCL2L15 BCO1 BEX4 BICDL1 BICDL2 BLVRB BNIPL BOC BPIFB1 BPIFB2 BPIFC BRME1 BSPRY BTBD3 C1QTNF9B C1orf116 C1orf210 C6orf132 C9orf152 CA13 CA3 CA6 CACNB3 CACNB4 CALCOCO1 CALN1 CAPN1 CAPN14 CAPN6 CAPNS1 CAPS2 CARD14 CARD6 CASP14 CASQ1 CAST CASZ1 CBR1 CBR3 CCDC120 CCDC160 CCDC186 CCDC6 CCDC9B CCL28 CCNG2 CD164L2 CD1A CD1C CD1E CD207 CD36 CD9 CDC42BPG CDH19 CDH26 CDHR1 CDK19 CDK7 CDS1 CEACAM1 CELSR2 CENPP CERS3 CERS4 CFAP46 CFD CFTR CGNL1 CGREF1 CHAC1 CHAD CHL1 CHMP2B CHP1 CHP2 CHRDL1 CHRNA3 CHRNA9 CIDEA CIDEC CIMAP2 CITED2 CKM CLCA4 CLCN3 CLDN17 CLEC4F CLIC3 CLIP1 CLIP4 CLN8 CLTB CMAS CMKLR2 CMPK1 CNFN CNGA1 CNOT12 CNST CNTFR CNTNAP3 CNTNAP3B COA3 COBL COL14A1 COL21A1 COMTD1 CORIN CPA4 CPEB2 CPEB3 CPS1 CRABP2 CRACDL CRCT1 CRIP2 CRISP3 CRNN CROT CRYAB CRYBG2 CRYBG3 CRYM CSTB CTDSPL CTNNA1 CTNNBIP1 CTTNBP2 CTTNBP2NL CUL4B CWH43 CXADR CYB561 CYBRD1 CYP11A1 CYP1A1 CYP2C9 CYP2F1 CYP2J2 CYP2R1 CYP2W1 CYP3A4 CYP3A5 CYP4B1 CYP4F12 CYP4F22 CYSRT1 DBI DBNL DCT DCXR DEAF1 DEGS2 DENND2C DENND4C DGKA DHCR24 DHDDS DHRS1 DHRS3 DIO2 DKK1 DLG2 DLG3 DLX3 DMBT1 DMKN DNASE1L3 DOCK9 DOK4 DSC1 DSC2 DSC3 DSG1 DSP DTX2 DUOX1 DUOX2 DUOXA1 DUOXA2 DUSP5 DYNAP DYNLRB2 EBPL ECHDC2 ECM1 ECRG4 EDAR EDN3 EFCAB6 EFNA5 EHF ELF3 ELN ELOVL1 ELOVL6 ELOVL7 EML3 EMP1 ENDOU ENPP3 ENTPD5 ENTPD8 ENTREP1 EPB41 EPB41L3 EPB41L4A EPGN EPHB6 EPHX2 EPS8L1 ERBB2 ERO1A ESPL1 ESRP2 ESYT3 ETFDH ETNK2 ETV2 EVPL EXPH5 EYA1 FAAH FABP12 FABP4 FAIM2 FAM107A FAM135A FAM149A FAM177B FAM178B FAM219B FAM221A FAM3B FAM3D FAM43A FAM86B1 FAT2 FBXL16 FBXO3 FBXO34 FCER1A FCGBP FCHSD1 FDXR FGF10 FGF14 FGF22 FGFBP1 FGFR2 FGFR3 FHIP1A FLG FLG2 FMO2 FNDC4 FOLR1 FOXO4 FOXP2 FRMD4B FRMPD1 FSHR FUT2 FUT3 FUT6 FYCO1 GAB1 GALE GALNT1 GALNT16 GALNT7 GAN GAS7 GBP6 GCKR GDPD3 GFOD2 GFRA1 GGT6 GGTA1 GIPC1 GJB1 GJB6 GLB1L3 GLCE GLTP GLYATL2 GNAI3 GOLGA2 GPD1 GPD1L GPR157 GPRC5A GPRIN2 GPSM2 GPT GPT2 GPX3 GRAMD1C GRAMD2B GREM2 GRHL1 GRHL3 GRPEL2 GSDMA GSKIP GSTA3 GSTA4 GSTM5 GTF3C1 GUCY2C GULP1 GYS2 H2AJ HAL HBP1 HDAC11 HDAC5 HECTD1 HIBCH HLF HMGCR HMGCS1 HMGCS2 HOMER2 HOOK1 HOPX HPGD HRNR HS3ST6 HSPB1 HSPB8 HTR3A HTR3B ICA1 ID4 IDE IGSF10 IGSF22 IKZF2 IL17RC IL17RE IL18 IL34 IL36R IL36RN IL37 IMPA2 IMPDH2 INSYN1 ISOC1 ITM2A KALRN KANK1 KAT2B KAZN KCNJ5 KCNK10 KCNK7 KCTD1 KCTD15 KCTD3 KCTD4 KIAA1217 KIF13B KIF1C KIF21A KIFC3 KLF3 KLF4 KLF8 KLHDC1 KLHDC7A KLHDC8A KLHDC8B KLHL18 KLHL27 KLK1 KLK11 KLK12 KLK13 KLK14 KLK7 KPRP KREMEN1 KRT1 KRT10 KRT13 KRT15 KRT16 KRT2 KRT23 KRT3 KRT32 KRT33A KRT33B KRT4 KRT40 KRT5 KRT6C KRT76 KRT78 KRT80 KRT9 KRTAP3-2 KRTAP9-4 KRTAP9-8 KRTDAP LAMB4 LCE1B LCE1C LCE1E LCE2A LCE2D LCE3A LCE3C LCE3E LDAF1 LDB3 LDHD LDLRAD1 LGALS9C LGALSL LGI3 LGR4 LGR6 LIMCH1 LIPK LIPM LLGL2 LMAN2 LNX1 LPIN1 LPO LRBA LRRC20 LRRFIP2 LUZP2 LY6G6C LYNX1 LYPD3 LYPD5 MAB21L3 MAB21L4 MACC1 MACO1 MACROD2 MACROH2A1 MAF MAFB MAGI1 MAGI3 MAGIX MAL MALL MAMDC2 MANSC1 MAOA MAOB MAP1LC3C MAP2 MAP3K1 MAP3K9 MAPK13 MAPK3 MAST4 MBNL3 MEGF9 MEIS1 MFAP3L MFSD6 MGLL MIEF2 MINDY1 MKNK2 MKRN2OS MKX MLANA MLPH MMRN1 MMRN2 MOSPD1 MPP7 MPRIP MPZL2 MPZL3 MROH6 MSMO1 MT1G MUC15 MUC21 MUC22 MUC4 MUC5B MUC7 MVK MXI1 MYBPC1 MYCBP2 MYCL MYH14 MYH2 MYH7 MYL2 MYL3 MYL5 MYLK3 MYO6 MYOZ1 N4BP3 NAGK NAPRT NBEAL2 NDNF NDRG4 NDST1 NECTIN1 NECTIN4 NEFL NEFM NEU2 NFASC NFE2L2 NFIA NFIB NFIX NHERF1 NHLH2 NIBAN2 NIPAL1 NIPAL2 NKPD1 NKX3-1 NLGN1 NLRX1 NMU NOL3 NOP53 NOS1 NPAS2 NPEPPS NR3C2 NRG2 NSG1 NTRK3 NUAK2 NUCB2 NUMA1 NXF3 NXPE2 NXPE4 OCLN OPHN1 OPTN OSBPL1A OSBPL6 OSR1 OTOP2 OTOP3 OXR1 P2RY1 P2RY2 P2RY4 P4HB PABPC1 PACRG PADI1 PAIP2B PALM PALMD PALS1 PANK1 PAQR7 PARD3 PARD3B PATJ PAX9 PBX1 PCDH1 PCDH7 PCP4 PCSK5 PCSK6 PCYOX1 PDCD4 PDCD6IP PDE6A PDZD2 PDZD4 PEBP1 PENK PER2 PER3 PERM1 PFKFB2 PGAP3 PGAP4 PGD PGM2 PHACTR4 PHLDB3 PHYHIP PI16 PIGN PIGR PIK3C2G PIM1 PIP PITHD1 PITPNM3 PITX1 PITX2 PKIB PKNOX2 PKP3 PLA2G4D PLA2G4F PLAGL1 PLBD1 PLCB4 PLEKHA6 PLEKHG6 PLEKHH3 PLEKHM1 PLEKHN1 PLIN3 PLLP PLP1 PLXDC2 PLXNA2 PMM1 PMVK PNPLA7 POF1B PPARGC1A PPDPF PPFIA3 PPFIBP2 PPL PPM1L PPP1R13L PPP1R1B PPP1R3C PPP2CB PRH2 PRKN PRLR PRRG2 PRRG4 PRRT4 PRSS27 PRSS3 PRSS36 PRSS8 PSAPL1 PSCA PTGER3 PTGR1 PTK6 PTPN13 PTPN3 PYGM QSOX1 RAB10 RAB11A RAB25 RAB27B RAB5A RAB5B RAET1E RAET1G RAP2A RAPGEFL1 RARG RASAL1 RASAL2 RASGEF1B RBM20 RECQL5 REG4 RELCH REN RERGL RETSAT RFK RFPL1 RGS11 RGS12 RGS14 RHBDL2 RHBG RHCG RHOD RHOV RIIAD1 RIMS1 RIOK3 RIPK4 RLIG1 RMND5A RMND5B RNASE7 RND3 RNF141 RNF170 RNF208 RNF212 RNF222 RNF224 RNH1 ROBO2 ROM1 ROR1 RORA RORB RPS6KA6 RPSA2 RPTN RRAGD RSPO1 RTKN2 RUFY3 RUNDC3B S100A14 S100A8 SACK1C SACK1D SACK1G SAMD13 SAMD5 SASH1 SBSN SCAMP2 SCEL SCGB1A1 SCGB1D2 SCGB2A1 SCGB3A1 SCIN SCN4B SCN7A SCNN1A SCNN1B SCP2 SCRIB SDR16C5 SDR42E1 SDR9C7 SECISBP2L SELENBP1 SELENOP SEMA3F SERPINA12 SERPINB1 SERPINB11 SERPINB13 SERPINB3 SERPINB5 SFRP1 SFT2D2 SFTA2 SFTPD SH2D4A SH3BGRL2 SH3BP5L SH3D19 SH3GL1 SH3GL3 SH3GLB2 SH3TC2 SH3YL1 SHMT1 SHROOM3 SIM2 SKIDA1 SLC11A2 SLC12A2 SLC16A6 SLC16A7 SLC16A9 SLC18B1 SLC19A3 SLC24A3 SLC24A5 SLC25A23 SLC27A6 SLC35C1 SLC35F5 SLC37A2 SLC38A3 SLC38A4 SLC39A2 SLC44A4 SLC46A2 SLC47A2 SLC4A4 SLC5A10 SLC61A1 SLC6A1 SLC6A4 SLC6A9 SLC7A1 SLC7A2 SLC9A3 SLIT3 SLITRK5 SMAD9 SMIM14 SMPD1 SMPD2 SMPD3 SMPDL3A SNCA SNCG SNX12 SNX16 SNX21 SNX24 SNX31 SORBS1 SORBS2 SORD SORT1 SOWAHC SOX10 SOX6 SPACA9 SPAG16 SPAG17 SPATA18 SPATA6 SPDEF SPINK5 SPINK7 SPINT1 SPNS2 SPRR3 SPTBN2 SPTLC3 SRL SSBP2 SSH3 ST3GAL4 ST6GAL2 ST6GALNAC1 STAC2 STAP2 STATH STIM1 STK24 STN1 STOX2 STRN STXBP5 SULT2B1 SUOX SYBU SYNGR1 SYNPO2L SYT15 SYT8 SYT9 SYTL1 SYTL4 TAB3 TACC2 TACSTD2 TCEA3 TCEAL2 TCN1 TCP11L2 TEC TEF TENT5B TEX101 TF TFF3 TGFBR3 TGM1 TGM3 TGM5 TGM7 THEM5 THSD4 TIAM1 TINCR TJP1 TJP3 TLR3 TM7SF3 TMBIM1 TMC4 TMED3 TMEM100 TMEM125 TMEM132B TMEM154 TMEM184A TMEM220 TMEM254 TMEM40 TMEM45A TMEM45B TMEM59 TMEM79 TMEM86A TMOD3 TMPRSS11A TMPRSS11D TMPRSS11F TMPRSS13 TMPRSS2 TMT1A TNFRSF19 TNNC2 TOLLIP TOM1L2 TP53AIP1 TP53I3 TP53INP2 TRIM29 TRIM62 TRIP10 TRMT9B TRNP1 TRPM1 TRPS1 TRPV6 TSPAN6 TSPAN8 TSPO TTC22 TTC39A TTYH1 TUBB2A TXN TYR TYRO3 TYRP1 UACA UBL3 ULK3 UNC13B UNC93A UPK1A USP2 USP46 USP53 USP54 USP6NL VAT1 VAV3 VIT VPS13D VPS4B VSIG10 VSIG10L VWA5A WDR26 WDR47 WFDC2 WIF1 WNK1 WNK4 WNT4 WSCD2 WWC1 WWTR1 XG XKRX YOD1 ZBTB5 ZBTB7B ZBTB7C ZDHHC13 ZDHHC20 ZFAND2B ZFYVE21 ZG16B ZNF135 ZNF185 ZNF365 ZNF426 ZNF431 ZNF436 ZNF471 ZNF582 ZNF596 ZNF677 ZNF681 ZNF682 ZNF717 ZNF727 ZNF750 ZNF770 ZNF823 ZNF844 ZNF91 ZSCAN18 ZSCAN31
Column: Table_4.xls-Underexpressed_genes-Threshold_for_significantly_underexpressed_genes_1270_genes
Caption: 3,120 genes differentially expressed in tumor tissue with respect to the adjacent normal tissue (**Supplementary Table 4**)  Click here for additional data file

Genes (1540): ABCA4 ABCC2 ABI2 ABL2 ABTB1 ACAP1 ACD ACHE ACKR3 ACOD1 ACOT9 ACOXL ACRBP ACSL6 ACTN1 ADAM12 ADAM19 ADAM8 ADAMDEC1 ADAMTS12 ADAMTS2 ADAMTS4 ADAMTS6 ADAMTS7 ADAMTS9 ADCY1 ADCY10 ADCY3 ADD2 ADGRB2 ADGRE1 ADGRE2 ADGRE3 ADGRG3 ADGRG5 ADM ADPGK ADPRH ADTRP AEBP1 AFF2 AGBL2 AGO2 AGTPBP1 AIF1 AIM2 AKAP12 AKR1B1 AKR1C8 ALCAM ALDH1A2 ALDH1L2 ALDH8A1 ALOX5 ALOX5AP ALPK2 ALPL AMIGO2 AMPD2 AMTN ANGPT2 ANKRD34B ANKRD44 ANKRD45 ANLN ANO1 ANO4 ANPEP ANTXR2 ANXA6 AOAH AOC2 AP2B1 APBA2 APH1B APLN APOBEC3A APOBEC3B APOBEC3H APOC1 APOE APOL1 APOL4 AQP9 ARAP3 ARHGAP15 ARHGAP25 ARHGAP26 ARHGAP44 ARHGAP9 ARHGEF17 ARHGEF2 ARID5A ARMC9 ARMH1 ARNT2 ARRB2 ARSB ARSJ ARTN ASAP1 ASB1 ASF1B ASIC2 ASNS ASRGL1 ATF5 ATG16L2 ATP13A3 ATP2A3 ATP2B1 ATP8B4 ATXN1 AURKA AURKB B4GALNT1 B4GALT4 BAG2 BANK1 BATF2 BATF3 BBC3 BCAS4 BCAT1 BCL2 BCL2A1 BCL2L12 BCL2L14 BEST1 BFAR BICD1 BID BIN2 BIRC3 BIRC5 BLK BLM BMF BMP1 BMP8A BRCA1 BRDT BTBD19 BTK BTLA BTN2A2 BTNL8 BTNL9 BUB1 C11orf24 C12orf42 C17orf107 C1QC C1QL1 C1QL4 C1QTNF1 C1QTNF6 C1orf162 C4B C5AR1 C6orf141 C9orf72 CA9 CACNA1B CACNA1E CACNA2D4 CADPS CALB1 CALD1 CALHM6 CALU CAMK1G CAMK2N2 CAMK4 CAMP CAPN13 CARD11 CARD8 CARMIL2 CASP5 CASS4 CAV1 CAVIN3 CBLB CBS CCDC102B CCDC136 CCDC14 CCDC150 CCDC154 CCDC33 CCDC71L CCDC78 CCDC88A CCDC88B CCDC93 CCL11 CCL18 CCL2 CCL20 CCL3 CCL3L3 CCL4 CCL4L1 CCL4L2 CCL8 CCN2 CCN4 CCNA1 CCNL1 CCR3 CCR7 CCR8 CCRL2 CD14 CD200 CD22 CD226 CD274 CD276 CD28 CD300A CD300E CD300LB CD300LF CD37 CD38 CD40 CD44 CD53 CD69 CD70 CD72 CD79A CD79B CD80 CD83 CD84 CD86 CD93 CDC20 CDC25A CDC25C CDC42EP3 CDC45 CDC6 CDCA3 CDCA5 CDH11 CDH13 CDH8 CDK18 CDK4 CDKN2A CDKN3 CDT1 CEACAM21 CEACAM3 CEACAM4 CEBPB CECR2 CELF2 CEMIP2 CENPK CENPL CENPN CENPO CENPV CEP128 CEP170 CEP41 CEP55 CEP95 CERCAM CERS2 CETP CGAS CHCT1 CHD1 CHD2 CHGB CHI3L1 CHIT1 CHN1 CHN2 CHRDL2 CHRNA6 CHST11 CHST15 CHTF18 CIBAR1 CIITA CIP2A CIT CKAP2L CKS1B CLCN7 CLDN14 CLEC12A CLEC17A CLEC2D CLEC4D CLEC4E CLEC5A CLEC6A CLEC7A CLIC4 CLMP CLSTN3 CMKLR1 CMPK2 CMTM2 CMTM7 CNGB1 CNKSR2 CNPY1 CNR2 CNTNAP2 COCH COL11A1 COL12A1 COL13A1 COL19A1 COL1A1 COL1A2 COL22A1 COL24A1 COL27A1 COL3A1 COL4A1 COL4A2 COL4A4 COL5A1 COL6A2 COL6A3 COL7A1 COL8A1 COL9A2 COLEC11 COLGALT1 COLGALT2 CORO1A CORO6 COTL1 CPNE5 CR1 CRACD CREB5 CREG2 CREM CRHBP CRISPLD2 CRTC2 CSF1 CSF2 CSF2RB CSF3 CSF3R CSMD2 CST1 CT55 CT83 CTHRC1 CTLA4 CTSC CTSH CTSK CTSL CTSZ CXCL1 CXCL11 CXCL13 CXCL2 CXCL3 CXCL5 CXCL6 CXCL8 CXCR1 CXCR4 CXorf65 CYBA CYBC1 CYFIP2 CYRIA CYRIB CYSTM1 CYTH4 CYTIP DACT1 DBF4B DCBLD1 DCP2 DCSTAMP DDC DDIT3 DDX11 DDX60L DEFB124 DENND3 DENND4B DENND5A DENND5B DERL3 DGKD DHRS2 DISP2 DLEC1 DLGAP1 DLGAP5 DLL3 DMRT2 DMTF1 DMXL2 DNAAF1 DNAH14 DNAH17 DNAJC5B DNMT3B DOCK2 DOCK4 DOCK5 DOCK8 DOK1 DOK3 DPF1 DPH2 DRAM1 DRC11 DRICH1 DSG2 DTNA DUSP6 DUSP9 DYNC1I1 DYNLT4 DYSF E2F7 EBI3 ECE1 ECT2 EGFLAM EHD1 EIF2AK2 EIF5A2 ELAVL2 ELMO1 ELOVL3 EMID1 EMILIN1 EMILIN2 EMP3 EMX1 EN1 ENPP6 EPCAM EPHB1 EPHB2 EPHX4 EPSTI1 ERFE ERMN ERN1 ESM1 ETS1 EVA1A EXO1 EYA4 F2RL3 FABP6 FADS1 FADS3 FAM111A FAM124A FAM227A FANCA FANCI FAP FARP1 FBLIM1 FBN1 FBN2 FBP1 FBXO15 FCAR FCGR1A FCHO1 FCHSD2 FCMR FCN1 FCRL2 FCRL3 FCRL5 FCRL6 FCRLA FCRLB FDCSP FERMT3 FES FEZ1 FFAR2 FFAR3 FGD3 FGF13 FGF2 FGFR4 FGR FHAD1 FHOD1 FIRRM FKBP10 FLI1 FLOT1 FLT1 FLVCR1 FMNL1 FMNL3 FMO1 FN1 FNDC1 FNDC11 FOCAD FOLR3 FOS FOSL1 FOXD1 FOXL1 FOXL2 FOXM1 FOXP3 FPR1 FPR2 FRMD5 FSCN1 FSD1 FSD1L FST FSTL1 FSTL3 FTH1 FUS FUT8 FYB1 FYN G0S2 GAB3 GABRA5 GABRE GABRR1 GAD1 GADD45B GAL GALNS GALNT6 GAPT GARIN1B GAST GATA6 GATM GBP1 GBP5 GCA GCLM GCNT7 GCSAM GDF15 GDPD5 GFI1 GFPT2 GGT5 GIMAP4 GINS4 GIT2 GJB7 GJC1 GK GLDC GLI1 GLIPR1 GLIPR2 GLIS3 GLS GLT1D1 GMFG GNA12 GNG2 GNGT2 GNLY GNS GPAT2 GPC3 GPR132 GPR158 GPR19 GPR65 GPR84 GPRC5D GRAMD1A GRAMD1B GRB10 GREB1L GREM1 GRIN2D GRINA GSDMB GSDME GTPBP1 GUCY1B1 GZF1 GZMB H2AC11 H2AC12 H2AC14 H2AC16 H2AC4 H2BC13 H2BC17 H2BC9 H3C10 H3C7 H4C11 HAGHL HAMP HAPLN1 HAPLN3 HAS1 HAS3 HCK HCLS1 HCST HDAC9 HELZ2 HEPH HES4 HES6 HEY1 HHEX HJURP HK3 HLA-F HLX HMGA2 HMGB3 HMGN4 HOXA7 HRH2 HROB HSD11B1 HSD17B3 HSPG2 HTR7 HTRA4 HVCN1 HYDIN ICAM1 ICAM2 ICAM3 ICAM5 IDO1 IDO2 IFI44L IFIT2 IFIT3 IFITM3 IFNG IGF2BP1 IGF2BP2 IGF2BP3 IGFBPL1 IGFL3 IGFN1 IGL IGSF6 IKZF1 IKZF3 IL10 IL10RA IL11 IL12B IL12RB1 IL12RB2 IL13RA2 IL15RA IL17RA IL17REL IL18BP IL18RAP IL1B IL1RAP IL20 IL21R IL22RA2 IL24 IL27 IL2RA IL2RB IL2RG IL31RA IL32 IL40 IL5RA IL6 IL6R IL7R IMP4 IMPDH1 INHBA INHBE INPP5D INPPL1 IP6K3 IQSEC1 IRAG2 IRAK3 IRF1 IRF4 IRF7 IRF8 ISG20 ISYNA1 ITGA3 ITGA5 ITGAD ITGAL ITGAM ITGAX ITGB2 ITGB4 ITM2C ITPKA ITPR1 IVNS1ABP JADE2 JAK3 JAKMIP2 JAML JOSD1 KANK4 KCNAB2 KCNE1 KCNE3 KCNH8 KCNJ10 KCNK2 KCNK9 KCNMA1 KCNN3 KCNN4 KDM6B KIAA0040 KIAA0319 KIAA1549L KIF18B KIF21B KIF23 KIFC1 KIRREL1 KIRREL2 KISS1R KLF12 KLF2 KLF7 KLHL6 KMO KNSTRN KPNA2 KREMEN2 KRT75 KRT81 KYNU LAG3 LAIR1 LAIR2 LAMA1 LAMA3 LAMA4 LAMB1 LAMC1 LAMC2 LAMP3 LAPTM5 LARP6 LAT2 LAX1 LBH LBX2 LCP1 LCP2 LDHB LDLRAD4 LEMD1 LETM2 LGI2 LHFPL2 LHX5 LIF LILRA3 LILRB2 LILRB4 LIMD2 LIMK1 LIN7A LIPG LITAF LMNB1 LMX1B LOXL3 LPCAT1 LPXN LRFN1 LRFN4 LRP12 LRP8 LRRC25 LRRC32 LRRC34 LST1 LTA LTB LTBP1 LUM LY6E LY9 LYN M1AP MAD2L2 MAGEA10 MAGEA11 MAGEA4 MAGEB17 MAN2A2 MAP1S MAP3K7CL MAP4K1 MAP4K2 MAP7D2 MAPK10 MARCKSL1 MATN3 MBOAT7 MCM5 MCOLN2 MCTP1 MCTP2 MED15 MEF2C MEFV MEGF10 MEI1 MEIS3 MELK MELTF MEST MET MFAP2 MFAP5 MFSD12 MGAT3 MICAL2 MICAL3 MICB MIXL1 MLF1 MLXIP MME MMP1 MMP10 MMP11 MMP12 MMP13 MMP19 MMP2 MMP25 MMP3 MMP8 MNDA MOB3A MOV10L1 MPHOSPH9 MPO MPP1 MPP2 MPP3 MRAS MRTFA MS4A1 MS4A3 MS4A4A MS4A6A MSC MSI1 MSR1 MSRB3 MT2A MTFR2 MTHFD1L MTHFD2 MUC12 MUCL1 MYADM MYB MYBL1 MYBL2 MYBPH MYEOV MYL4 MYO1B MYO1F MYO1G MYO7B MYO9B MZB1 NADK NAMPT NAT9 NBN NCAM1 NCAPH NCF1 NCF2 NCF4 NCKAP1L NCR1 NDE1 NDRG1 NDUFAF7 NECAB2 NEDD1 NEDD9 NEK6 NELL2 NEMP1 NES NEU3 NEURL3 NEXN NFAM1 NFKB2 NFKBID NFKBIE NIBAN3 NID2 NKAIN2 NKD2 NLRC4 NLRC5 NLRP12 NLRP3 NLRP6 NNMT NOL4L NOP56 NOX4 NPFFR2 NPSR1 NPY1R NR1H3 NR4A1 NR4A3 NRCAM NRG1 NRIP3 NRP2 NRXN2 NT5DC4 NT5E NTNG2 NTRK2 NUGGC NUSAP1 OAF OCIAD2 ODC1 OLFM1 OLFM4 OLIG2 OLR1 OR6C70 ORAI2 OSCAR OSGIN2 OSM OSMR P2RX1 P2RX4 P2RY10 P2RY13 P2RY6 P3H1 P4HA2 PABPC1L PADI4 PAEP PAG1 PAK1 PAPPA2 PARP12 PARP14 PARP15 PARVG PASK PATL2 PAX5 PBX4 PCBP3 PCDH17 PCDH19 PCED1B PCOLCE2 PCYT1B PDCD1LG2 PDE11A PDE1B PDE3A PDE3B PDE4B PDE4DIP PDE7A PDE9A PDGFA PDGFB PDGFRB PDLIM7 PDPN PEAK3 PEAR1 PELI2 PFKFB3 PGF PGGHG PGLYRP1 PGS1 PHACTR1 PHC3 PHF20L1 PHOSPHO1 PHTF1 PI15 PICALM PIF1 PIK3AP1 PIK3CD PIK3R5 PIM2 PIMREG PIP4P2 PIPOX PKDCC PKIG PKMYT1 PLA2G2D PLA2G4C PLA2G5 PLA2G7 PLAC1 PLAU PLAUR PLCG2 PLEK PLEKHG2 PLEKHG7 PLEKHO1 PLIN2 PLK1 PLK4 PLOD1 PLOD2 PLOD3 PLSCR2 PLXDC1 PLXNA1 PLXNC1 PLXND1 PMEPA1 PML PNCK PNOC POFUT2 POLE POLQ POPDC1 POPDC3 POSTN POTEF POU2AF1 POU2F2 POU6F2 PPEF1 PPFIA1 PPFIA2 PPP1R1C PPP1R27 PPP4R4 PRAM1 PRAME PRCD PRDM8 PRELID3A PREX1 PRKCB PROC PROK2 PRR16 PRR29 PRR5L PRSS21 PSD PSTPIP1 PTGER4 PTGIR PTGS2 PTHLH PTK2B PTK7 PTP4A3 PTPN22 PTPN6 PTPN7 PTPRC PTPRE PTPRH PTPRJ PTPRK PTPRN PTPRO PTPRR PTX3 PWWP3B PXDN PXN PXYLP1 R3HDM1 RAB15 RAB29 RAB32 RAB34 RAB42 RAB8B RAC2 RAD51 RAD51AP1 RAD54L RAI14 RAP1B RAPGEF1 RARA RARRES2 RASGEF1A RASGRF1 RASGRP2 RASGRP3 RASGRP4 RASSF4 RASSF8 RBM38 RBP5 RCOR2 RDM1 REC8 RECQL4 RELB RELT RENBP REPS2 RESF1 RET RFTN1 RFX8 RGL4 RGS1 RGS19 RGS3 RGS4 RHEBL1 RHOBTB3 RHOF RHOH RHPN2 RIGI RIMS2 RIPK2 RIPOR3 RNF121 RNF166 RNF175 RNF19B RNF213 RNFT2 ROPN1L RPS6KL1 RRM2 RSAD2 RTTN RUBCNL RUMY1 RUNX2 S100PBP SAMD4A SAMD9L SAMSN1 SASH3 SAT1 SCAMP5 SCARF1 SCCPDH SCG5 SCIMP SCN1B SCN9A SCUBE3 SDC2 SDK1 SDK2 SDS SEL1L3 SELENOM SELL SEMA3C SEMA4F SEMA5B SEMA6A SEMA6B SEMA6D SERPINA1 SERPINE1 SERPINF1 SERPING1 SFMBT2 SFTPA1 SGIP1 SGO1 SH2B2 SH2D2A SH2D5 SH3BP2 SH3KBP1 SHCBP1 SHISA2 SHISAL2A SHOX2 SIGLEC1 SIGLEC10 SIGLEC12 SIGLEC7 SIGLEC9 SIPA1L1 SIRPG SIX4 SLA SLAIN1 SLAMF1 SLAMF6 SLAMF7 SLAMF9 SLC11A1 SLC13A5 SLC15A3 SLC16A1 SLC17A9 SLC1A2 SLC1A6 SLC20A1 SLC22A1 SLC22A4 SLC24A4 SLC25A18 SLC25A19 SLC26A6 SLC29A1 SLC29A4 SLC2A14 SLC2A3 SLC2A6 SLC35G1 SLC37A3 SLC39A14 SLC41A2 SLC43A2 SLC4A8 SLC5A12 SLC6A12 SLC6A8 SLC7A6 SLC9A5 SLC9C1 SLCO1A2 SLCO5A1 SLFN11 SLITRK2 SMOC1 SMURF2 SMYD3 SNAI1 SNCB SNX10 SOAT1 SOCS1 SOCS3 SOD2 SORL1 SP100 SP110 SPAG4 SPAG9 SPARC SPATA31G1 SPATC1 SPATS2 SPDYC SPEG SPI1 SPIC SPINK6 SPMAP2 SPOCD1 SPOCK3 SPP1 SPRED3 SPRY4 SPSB4 SRGN SRSF12 SSBP4 SSH2 ST3GAL1 ST3GAL2 ST3GAL3 ST3GAL5 ST6GAL1 ST6GALNAC5 ST8SIA2 ST8SIA4 STAP1 STARD3NL STAT2 STAT4 STAT5A STC1 STC2 STIL STK10 STK17B STK33 STOM STRA6 STRA8 STRIP2 STX1A SULF1 SULT1C2 SUN3 SUSD3 SYN2 SYT1 SYT11 SYT12 SYT14 SYTL2 TACC3 TAFA2 TAFA3 TAGAP TAGLN3 TAMALIN TANK TBC1D30 TBC1D7 TBX2 TBX3 TCF3 TCF4 TCIRG1 TCN2 TCOF1 TDO2 TDRD12 TDRD6 TDRD9 TEAD2 TEDC2 TENM3 TEP1 TERT TESMIN TESPA1 TFEC TFPI2 TFRC TG TGFB1I1 TGIF1 TGM2 TH THBS1 THBS4 THEM4 THEMIS2 THY1 TIGIT TINAGL1 TJAP1 TK1 TKTL1 TLR10 TLR4 TLR8 TMC6 TMC7 TMC8 TMEM106A TMEM106C TMEM108 TMEM132A TMEM150B TMEM156 TMEM158 TMEM163 TMEM176A TMEM182 TMEM184B TMEM255B TMEM273 TMEM39A TMEM44 TMEM52B TMEM71 TMEM88 TMEM92 TMSB4X TMT1B TNC TNFAIP3 TNFAIP6 TNFRSF10B TNFRSF10C TNFRSF11B TNFRSF12A TNFRSF13B TNFRSF1B TNFRSF4 TNFRSF8 TNFRSF9 TNFSF13B TNFSF14 TNFSF15 TNFSF18 TNFSF4 TNFSF8 TNIP3 TNS3 TOR3A TOX TOX2 TPM1 TPP1 TPST1 TPX2 TRAF1 TRAF3IP3 TRAF4 TRAF5 TRANK1 TREM1 TREML2 TREML4 TRIB1 TRIB2 TRIB3 TRIM25 TRIM36 TRIM9 TRIO TROAP TRPA1 TRPM2 TRPV2 TSHR TSPAN18 TTC7B TTYH2 TTYH3 TYK2 TYMS TYROBP U2SURP UBASH3B UBE2C UBR1 UCHL1 UCP2 UGT2B7 ULBP1 UPB1 USB1 USP15 USP18 USP36 VAMP1 VASH2 VASP VAV1 VCAM1 VCAN VEGFA VGLL1 VIPR2 VMO1 VMP1 VNN2 VPREB3 VSTM2L VWA7 WARS1 WAS WDFY4 WDR54 WDR90 WIPF1 WNT2 WSB1 XAF1 XIRP1 XPO6 ZBP1 ZBTB32 ZC3H12D ZEB1 ZEB2 ZFAT ZFP36 ZFP64 ZGRF1 ZIC1 ZMYND15 ZNF267 ZNF276 ZNF281 ZNF469 ZNF697 ZSCAN2 ZYX
Column: Table_4.xls-Overexpressed_genes-Threshold_for_significantly_overexpressed_genes_1850_genes
Caption: 3,120 genes differentially expressed in tumor tissue with respect to the adjacent normal tissue (**Supplementary Table 4**)  Click here for additional data file

Genes (192): ABCA8 ABLIM2 ABTB3 ACER1 ACOX2 ADH7 AHNAK ALDH3A1 ALDH3B2 ALOX12 ASCC2 ATL1 ATP6V0A4 BBOX1 BNIPL BOC C1orf210 C9orf152 CAPNS2 CARD14 CASTOR1 CCDC13 CES3 CFAP45 CHRNA9 CIMAP2 CNOT12 COL14A1 COL21A1 CPA4 CXADR CYP11A1 CYP2F1 CYP2W1 CYP4B1 CYP4F12 DCT DEGS2 DGKA DLG2 DNASE1L3 DSC1 DSG1 DSP DTX2 EHF ELF3 EMP1 ENTPD8 ENTREP1 EPGN EPHX2 EPS8L2 EXPH5 FAAH FAIM2 FAM178B FAM180A FAM3B FAT2 FBXO3 FCHSD1 FGFBP1 FGFR2 FMO2 FUT2 FXYD1 GGT6 GIPC1 GPT GPT2 GRHL3 HMGCS1 HMGCS2 HMSD HSPB8 ID4 IGFALS IL17RE IL20RB IL36R KIFC3 KLHDC8A KLHDC8B KLK1 KLK9 KPRP KRT13 KRT16 KRT3 KRT32 KRT40 KRT5 KRT6C KRT76 KRT78 KRTDAP LAMB4 LCE1B LCE1C LDLRAD1 LIMCH1 LMAN1L LTB4R LY6G6D MALL MAPK3 MFSD6 MKNK2 MPZL2 MUC15 MUC4 MUC5B MYL5 NAPRT NDST1 NKPD1 NLRX1 OTOP2 OTOP3 PADI1 PARD3 PER2 PER3 PIK3C2G PKP3 PLA2G4D PLA2G4F PPARGC1A PPL PRKN PRRG2 PRSS27 PRSS8 PSCA RAB27B RARG RFFL RGS12 RHBDL2 RIMS1 RNF141 RORC S100A14 SACK1C SACK1G SBSN SCEL SCGB2A1 SCNN1A SELENBP1 SELENOP SERPINB5 SFTA2 SH2D4A SH3D19 SH3TC2 SLC38A4 SLC39A2 SLC44A4 SLC47A2 SLC61A1 SLC6A4 SLC7A1 SMPD2 SNX31 SORBS2 SPNS2 ST6GALNAC1 STAP2 SYT8 TGM1 TGM5 TMEM40 TMEM63C TNNT2 TP53AIP1 TRIM29 TRPV6 TSPO USP54 VIT VSIG2 WDR49 WNK4 WWC1 ZNF135 ZNF436 ZNF471 ZNF582 ZNF677 ZNF682
Column: Table_5.xls-Epigenetically_Silenced-Gene
Caption: we have found 194 epigenetically silenced and 241 epigenetically overexpressed genes in tumor tissue (**Supplementary Table 5**)  Click here for additional data file

Genes (238): ACRBP ADAM19 ADGRE1 ADGRE3 ADGRG3 ADGRG5 AIF1 ALOX5AP ANPEP AOAH APOC2 ARAP3 ARHGAP15 ARHGAP25 ARHGAP9 ATP8B4 B4GALT4 BCAS4 BCL2L14 BIN2 BTLA C1QL1 C1orf162 C5AR1 CARD8 CASS4 CCDC88B CCL3 CCL4L1 CCL4L2 CCR7 CCRL2 CD22 CD28 CD300E CD300LB CD300LF CD37 CD38 CD53 CD69 CD72 CD79A CD79B CD84 CD86 CEACAM21 CEACAM4 CECR2 CLEC12A CLEC4A CLEC4E CLEC5A CNR2 COCH CRHBP CSF2 CSF2RB CSF3R CTSK CTSZ CYFIP2 CYTIP DBF4B DMRT2 DOK3 ENTPD1 EPDR1 ERMN EVI2A EVI2B FBP1 FCER1G FCGR2A FCGR3B FCHO1 FCMR FCRL3 FCRLB FERMT3 FGFBP2 FNDC1 FOLR3 FPR2 FYB1 GAPT GIT2 GJB7 GMFG GNS GPR132 GPR65 GPR84 GUCY1B1 HCLS1 HHEX HK3 HTRA4 ICAM3 IDO1 IGSF6 IKZF1 IL10 IL12B IL12RB2 IL18RAP IL27 IL2RA IL2RB INHBA INPP5D IRAG2 IRAK3 ITGAM ITGB2 JAK3 JAML KIR2DL4 KLHL6 LAG3 LAIR1 LAIR2 LAMB1 LAPTM5 LCP1 LCP2 LILRA2 LILRA4 LILRB2 LILRB4 LST1 LUM MAPK10 MATN3 MCTP2 MEF2B MEFV MNDA MPO MS4A3 MS4A4A MS4A7 MSR1 MYO1F MYO1G NCF4 NCKAP1L NCR1 NEDD9 NEK6 NIBAN3 NLRC4 NLRP12 NLRP3 NRG1 OLFM4 OLR1 OSCAR OSM P2RX1 PADI4 PARVG PDE1B PEAK3 PIK3CD PIPOX PLCB2 PLEK PLIN2 PRAM1 PRAME PRG2 PROM1 PRR16 PRR5L PSTPIP1 PTPN22 PTPN6 PTPN7 PTPRC RAB32 RFTN1 RFX8 RGS1 RHOH RSAD2 RUNX1 SEMA3C SEPTIN1 SERPINA5 SFTPA1 SH2B2 SIGLEC12 SIGLEC7 SIGLEC9 SIRPB1 SLAMF1 SLAMF6 SLC17A9 SLC1A2 SLC7A7 SP140 SPATC1 SPDYC SPI1 SPP1 SRGN ST3GAL3 ST8SIA4 STAP1 STAT5A TAGAP TAMALIN TCN2 TFPI2 THY1 TLR1 TLR4 TMC8 TMEM150B TMEM273 TMEM39A TMEM71 TNFAIP6 TNFRSF10C TNFSF13B TNFSF8 TRAF3IP3 TREM1 TREML2 TRPM2 TYROBP VAV1 VNN2 WDFY4 WIPF1 ZBP1 ZFAT
Column: Table_5.xls-Epigenetically_Upregulated-Gene
Caption: we have found 194 epigenetically silenced and 241 epigenetically overexpressed genes in tumor tissue (**Supplementary Table 5**)  Click here for additional data file

Genes (36): ALDH3A1 C3AR1 CASS4 CD22 CD38 CLNK CNR2 DOK3 EXPH5 FGFR2 GMFG GPR75 HOXB1 HOXB3 HYAL1 KCNJ15 KRT78 LIME1 MEOX1 NLRP3 NT5DC2 PARVG PIK3CG PLA2G3 PLCB2 PLCD4 SCML4 SIGLEC12 SLC39A2 SPI1 SPON2 TP53AIP1 TREML2 TRPV6 VSTM1 ZNF875
Column: Table_2.xls-uniformly_diff_meth_promoter_genes-Summary_of_the_50_validated_uniformfy_differentially_methylated_promoter_TSS1500_TSS200_and_5_UTR_genes
Caption: differentially methylated in TSS1500, TSS200 and 5′UTR regions that entirely constitutes the gene promoter (**Supplementary Table 2**)  Click here for additional data file

Paper: PMC7578381
